Gene lists read by software from the paper's tables and supplementary files (Rummagene). Names were converted to human gene symbols, whatever the organism studied; row order is not kept.

Genes (18): CX3CR1, IFNGR1, IFNGR2, IL10, IL6, IRF8, KDM6B, MERTK, P2RY12, PAX6, RPL13, TBR1, TLR4, TMEM119, TNF, TNFRSF1A, TNFRSF1B, ZEB2
Column: mmc1.docx-4-Gene
Caption: Supplementary data 1

Genes (7): IFNGR1, IFNGR2, IL17RA, IL6R, IL6ST, TNFRSF1A, TNFRSF1B
Column: mmc1.docx-11-Gene; mmc1.docx-12-Gene
Caption: Supplementary data 1

Genes (5): IFNGR2, IL17RA, IL6R, TNFRSF1A, TNFRSF1B
Column: mmc1.docx-13-Gene; mmc1.docx-14-Gene
Caption: Supplementary data 1

Paper: PMC10682389
